Paper: PMC10042141 (part 2 of 2)
Gene lists read by software from the paper's tables and supplementary files (Rummagene). Names were converted to human gene symbols, whatever the organism studied; row order is not kept.

Column: Table_2.XLSX-Control_vs_1759c-Name
Caption: Control vs. △1759c group, and 63 were DE-lncRNAs in the WT vs. △1759c group (**Supplementary Table S2**)  Click here for additional data file
Genes (244): A1BG, ABHD2, ACTR10, ACTR3, ADGRG2, ADTRP, AHI1, AKAIN1, ALDH1L1, ANKRD34A, ANKRD36B, ANKRD36C, ANKRD54, ANXA2R, ARB2A, ARF6, ARL4D, ARRDC3, ASPRV1, ATL2, ATP13A1, ATP5MF-PTCD1, BCL2L10, BCL2L13, BHLHE23, BLID, BMP2K, BORCS8-MEF2B, BPI, BTG1, C1RL, CAPN7, CAPRIN2, CAST, CBR3, CCDC192, CCDC7, CD93, CDCP1, CDH26, CHD1L, CHLSN, CLASRP, CLK3, CLN8, CMYA5, CNDP1, CNIH3, COG3, COL4A1, COL4A4, COPS8, CORO7-PAM16, CPLANE1, CTAGE8, CTDSP2, CTIF, CTNNA3, CTRB1, CXCL12, CXCL14, CYREN, CYSTM1, DARS1, DIRAS2, DLGAP1, DLL1, DNAH17, EBF1, EIF4G2, ELFN1, ENPP7, ENTPD1, EPM2A, ERCC4, ERGIC2, FAM222B, FAM25A, FAM89B, FDX1, FHAD1, FITM1, FITM2, FKBP7, FTH1, GABRG3, GALNTL6, GPR21, GPR65, GUK1, HDAC2, HMBS, HOXA10, ID4, INO80C, INPP5A, IRF1, IRF2, IRX5, ITGB2, ITPR1, JAG2, JAM2, JUN, KCNE3, KCP, KDM5A, KIF2C, KLC1, KLF14, LBP, LCP1, LEKR1, LMOD3, LRRC74A, LTBP1, MAF, MAGEA9B, MAGI2, MAPK8IP2, MBP, MFRP, MFSD2A, MIER2, MMP11, MNMIP1, MNX1, MSRB3, MTHFS, MTREX, MTRFR, MTSS1, MYC, MYOM1, NAA16, NDST3, NEDD1, NIFK, NKAIN2, NPIPB15, NTMT1, NUTM2A, OCM2, OR4F5, OXR1, PACRG, PAQR5, PARD6G, PARL, PDE8B, PEDS1-UBE2V1, PHF14, PIK3C3, PMFBP1, PML, PPDPFL, PRR16, PRRX2, PRSS37, PTPA, PTPN12, PTPRG, QSER1, RAB11FIP2, RAB12, RAB27A, RALY, RASAL2, RCOR3, RFX8, RHBDL2, RMDN3, RNF32, RNPC3, RTTN, RYBP, SATB1, SATB2, SEC31B, SELENOI, SEPTIN7, SESN1, SETD5, SFTPD, SIGLEC10, SIX2, SLC13A2, SLC25A24, SLC30A4, SLC39A11, SLC45A4, SLTM, SMC5, SMG7, SNURF, SOCS5, SOX5, SPDYE3, SPRED2, SPRY2, STARD5, STBD1, STX5, SYNCRIP, SYT5, SYT9, TBC1D5, TCP1, TENT5A, THADA, TMEM135, TMEM176A, TMEM178A, TMEM18, TMEM255B, TOMM7, TPP1, TPST2, TRHDE, TRIM26, TRNAU1AP, TRPA1, TSPAN11, TTC7B, UBE2R2, VAV3, VSIG2, WAC, WDFY3, ZC3H15, ZCCHC13, ZFP62, ZFPM2, ZMYND8, ZNF254, ZNF287, ZNF322, ZNF436, ZNF516, ZNF572, ZNF596, ZNF841, ZNF862, ZNG1F

Column: Table_2.XLSX-WT_vs_1759c-ID
Caption: Control vs. △1759c group, and 63 were DE-lncRNAs in the WT vs. △1759c group (**Supplementary Table S2**)  Click here for additional data file
Genes (237): A1BG, AANAT, ABHD2, ABHD4, ADGB, AHI1, AIFM3, AKAIN1, AKTIP, AMPH, ANKRD1, ANKRD34A, ANKRD36B, ANKRD36C, ANKRD40CL, ANXA2R, ARL4D, ARMC2, ARRDC3, ASPRV1, ATL2, ATOH8, ATP13A3, ATP5MF-PTCD1, BASP1, BCL2L11, BHLHE23, BHLHE40, BICD2, BLID, BMP2K, BPI, BTBD8, BTG1, C1orf21, CA1, CAB39, CALML5, CAMK1G, CAPN7, CBR3, CCDC178, CCDC192, CCDC7, CCNY, CCSAP, CDCP1, CHLSN, CLK3, COL4A4, COL6A2, COX10, CRCP, CTBS, CTDSP2, CTNNA3, CZIB, DCTD, DNAH17, DPYD, DPYSL2, DUSP2, EFR3B, EIF4A1, ELK3, ENPP7, ERCC6L2, ERGIC2, ERVW-1, ETNK1, FAM241B, FAM25A, FAM89B, FGF10, FKBP7, FMR1, FOXL2, FRG2C, GAB2, GAST, GOLGA6D, GOSR2, GOT1, GPC6, GPR65, GPRIN2, GUF1, HAO2, HNRNPA1L2, HOXA10, HPRT1, HSFY2, HSPG2, IL1RN, INO80C, IRAK1BP1, IRF1, IRX5, ITGB2, ITGB8, KCP, KLC1, KLF7, KLHL12, KMT2E, LBP, LCMT1, LCP2, LEF1, LEKR1, LIN7C, LOC128092249, LONRF1, LRFN5, LTBR, LYRM4, MAGEA9B, MATR3, MFRP, MFSD2A, MNMIP1, MRPL23, MTRF1L, MTURN, MYC, MYSM1, NBPF11, NCAM1, NDFIP2, NDUFA10, NOC2L, NPIPB15, NPM1, NR4A3, NRP1, ODC1, OGFRL1, OLFML3, OR4F3, OSBP2, PAQR5, PARL, PAX5, PCNX1, PDE8B, PEDS1-UBE2V1, PELI1, PKN2, PML, POLG, POLG2, POT1, POTEH, PPARA, PPDPFL, PPP2R3B, PRKAG1, PRSS37, PTEN, PTN, PUS10, RAB27A, RALA, RALY, RAP1A, RASA4B, RASSF8, RBBP8, RCOR3, RHBDL2, RHOBTB3, RMDN3, RNF19A, RPS4Y1, RYBP, SARAF, SATB1, SEC31B, SELENOI, SETD5, SFTPD, SGK1, SH3PXD2A, SLC16A14, SLC25A32, SLC30A4, SLC35B3, SLC39A11, SLCO4A1, SLTM, SLX1A, SMAP2, SMURF2, SMYD5, SNURF, SNX10, SPRED2, SRSF12, STC2, STX5, SYNJ1, SYT9, TBC1D5, TCF20, TENT5A, TMEM176A, TMEM178A, TMEM26, TMEM265, TNFRSF19, TPP1, TRAPPC2B, TRHDE, TRIM26, TRIM74, TRNAU1AP, TRPA1, TSPAN11, TSPAN16, TUBD1, ULK3, ZBTB37, ZC3H15, ZCCHC13, ZEB1, ZFAND5, ZFP62, ZFPM2, ZMYND8, ZNF169, ZNF254, ZNF287, ZNF436, ZNF516, ZNF572, ZNF596, ZNF804A

Column: Table_2.XLSX-WT_vs_1759c-Name
Caption: Control vs. △1759c group, and 63 were DE-lncRNAs in the WT vs. △1759c group (**Supplementary Table S2**)  Click here for additional data file
Genes (236): A1BG, AANAT, ABHD2, ABHD4, ADGB, AHI1, AIFM3, AKAIN1, AKTIP, AMPH, ANKRD1, ANKRD34A, ANKRD36B, ANKRD36C, ANKRD40CL, ANXA2R, ARL4D, ARMC2, ARRDC3, ASPRV1, ATL2, ATOH8, ATP13A3, ATP5MF-PTCD1, BASP1, BCL2L11, BHLHE23, BHLHE40, BICD2, BLID, BMP2K, BPI, BTBD8, BTG1, C1orf21, CA1, CAB39, CALML5, CAMK1G, CAPN7, CBR3, CCDC178, CCDC192, CCDC7, CCNY, CCSAP, CDCP1, CHLSN, CLK3, COL4A4, COL6A2, COX10, CRCP, CTBS, CTDSP2, CTNNA3, CZIB, DCTD, DNAH17, DPYD, DPYSL2, DUSP2, EFR3B, EIF4A1, ELK3, ENPP7, ERCC6L2, ERGIC2, ERVW-1, ETNK1, FAM241B, FAM25A, FAM89B, FGF10, FKBP7, FMR1, FOXL2, FRG2C, GAB2, GAST, GOLGA6D, GOSR2, GOT1, GPC6, GPR65, GPRIN2, GUF1, HAO2, HNRNPA1L2, HOXA10, HPRT1, HSFY2, HSPG2, IL1RN, INO80C, IRAK1BP1, IRF1, IRX5, ITGB2, ITGB8, KCP, KLC1, KLF7, KLHL12, KMT2E, LBP, LCMT1, LCP2, LEF1, LEKR1, LIN7C, LONRF1, LRFN5, LTBR, LYRM4, MAGEA9B, MATR3, MFRP, MFSD2A, MNMIP1, MRPL23, MTRF1L, MTURN, MYC, MYSM1, NBPF11, NCAM1, NDFIP2, NDUFA10, NOC2L, NPIPB15, NPM1, NR4A3, NRP1, ODC1, OGFRL1, OLFML3, OR4F3, OSBP2, PAQR5, PARL, PAX5, PCNX1, PDE8B, PEDS1-UBE2V1, PELI1, PKN2, PML, POLG, POLG2, POT1, POTEH, PPARA, PPDPFL, PPP2R3B, PRKAG1, PRSS37, PTEN, PTN, PUS10, RAB27A, RALA, RALY, RAP1A, RASA4B, RASSF8, RBBP8, RCOR3, RHBDL2, RHOBTB3, RMDN3, RNF19A, RPS4Y1, RYBP, SARAF, SATB1, SEC31B, SELENOI, SETD5, SFTPD, SGK1, SH3PXD2A, SLC16A14, SLC25A32, SLC30A4, SLC35B3, SLC39A11, SLCO4A1, SLTM, SLX1A, SMAP2, SMURF2, SMYD5, SNURF, SNX10, SPRED2, SRSF12, STC2, STX5, SYNJ1, SYT9, TBC1D5, TCF20, TENT5A, TMEM176A, TMEM178A, TMEM26, TMEM265, TNFRSF19, TPP1, TRAPPC2B, TRHDE, TRIM26, TRIM74, TRNAU1AP, TRPA1, TSPAN11, TSPAN16, TUBD1, ULK3, ZBTB37, ZC3H15, ZCCHC13, ZEB1, ZFAND5, ZFP62, ZFPM2, ZMYND8, ZNF169, ZNF254, ZNF287, ZNF436, ZNF516, ZNF572, ZNF596, ZNF804A

Column: Table_1.XLSX-Control_vs_WT-UP-id
Caption: DE-mRNAs (80 upregulated and 19 downregulated), and 140 DE-mRNAs (21 upregulated and 119 downregulated; **Supplementary Table S1**)  Click here for additional data file
Genes (288): ABCA10, ABCA6, ACKR3, ACOD1, ACTN2, ADORA2A, AIM2, AIRE, ALPK2, AMDHD1, ANGPTL2, ANKRD1, ANKRD30B, AQP9, ARHGAP11B, ARHGAP24, BATF2, BCL11A, BIRC3, BMP6, C11orf96, C1QTNF1, C8orf89, CCL1, CCL20, CCL3, CCL3L3, CCL4, CCL4L2, CCM2L, CCR7, CD274, CD48, CD69, CD80, CD83, CDH16, CHI3L2, CLDN14, CLEC2D, CLEC4E, CMPK2, COL8A2, COLEC10, CPED1, CRLF2, CRTAM, CSF2, CSF3, CXCL1, CXCL10, CXCL11, CXCL13, CXCL2, CXCL3, CXCL8, CXCL9, CYP11A1, CYP7A1, DDX60, DIO2, DLL4, DMKN, DNAAF1, DRAM1, EBI3, EDN1, ELOVL7, ENTHD1, EPGN, EPSTI1, EREG, ETV7, EVA1A, FAIM, FAT2, FBXO39, FGF13, FGF18, FGF2, FMC1, FNIP2, FPR1, FRMD7, FSD2, G0S2, GABBR1, GBP1, GBP2, GBP4, GBP5, GCH1, GCNT4, GJB2, GPR85, GRM8, HCAR2, HCAR3, HCK, HEPHL1, HERC5, HERC6, HESX1, HFM1, HIVEP2, HMOX1, HPGD, HSD11B1, HSPA6, IDO1, IER3, IFI44, IFI44L, IFIH1, IFIT1, IFIT2, IFIT3, IFIT5, IFITM1, IFNB1, IGFN1, IL10, IL15, IL18R1, IL1A, IL23A, IL24, IL36G, IL6, INHBE, IRAK2, IRF7, IRGM, ISG15, ISG20, KANK4, KITLG, KLHL38, KYNU, LAMP3, LGALS9B, LMAN1L, LOC102724428, LPAR4, LRFN5, LRRC63, LRRN1, LRTM2, MAPK10, MARCKS, MAS1, MB21D2, MCOLN2, MCTP2, MET, MGAT4C, MID1, MMP27, MREG, MROH2A, MRPS24, MS4A14, MS4A7, MT1E, MT1G, MT1X, MT2A, MTMR7, MX1, MX2, NBPF19, NCOA7, NEU4, NEURL3, NEXN, NFKBIZ, NOS1AP, NOTCH2NLC, NOXO1, NR1H3, NR4A1, NR4A2, NR4A3, NTRK1, OAS1, OAS2, OASL, OGFRL1, OIT3, OLR1, OR5B12, OR6A2, OSM, P2RX7, PARP14, PARP9, PCDH17, PDE4B, PDGFRL, PI3, PLA2G7, PLAT, PLIN4, PLSCR1, PLSCR2, PNPLA1, PPP1R16B, PPP1R3A, PPP4R4, PRDM13, PTGES, PTGS2, PTH2, RAVER2, REL, RIGI, RIPOR2, RND3, RNF144B, ROS1, RSAD2, RSPO3, RTP4, SAMD9, SAMD9L, SAMSN1, SAT1, SCN1B, SCUBE2, SDS, SEMA6B, SERPINA9, SERPINB4, SERPINB7, SERPINE2, SGPP2, SHISA3, SHROOM3, SLAMF7, SLC16A10, SLC22A10, SLC25A27, SLC43A2, SLC51B, SLC7A11, SLC7A2, SNN, SOCS2, SOCS3, SPATA31H1, SPRY1, SRC, ST18, STAT4, SULT1C2, SYT4, TAMALIN, TBC1D2, TCIM, TDRD9, TLR3, TMEM140, TNF, TNFAIP2, TNFAIP3, TNFAIP6, TNFRSF18, TNFRSF8, TNFSF10, TNFSF13B, TNIP3, TOGARAM2, TPTE2, TRAF1, TRIM22, TRIM69, TSLP, TTYH2, USP18, VEPH1, XAF1, ZBTB10, ZC3H11A, ZC3H12A, ZC3H12C, ZNF300, ZNF365, ZP3

Column: Table_1.XLSX-Control_vs_WT-UP-Name
Caption: DE-mRNAs (80 upregulated and 19 downregulated), and 140 DE-mRNAs (21 upregulated and 119 downregulated; **Supplementary Table S1**)  Click here for additional data file
Genes (288): ABCA10, ABCA6, ACKR3, ACOD1, ACTN2, ADORA2A, AIM2, AIRE, ALPK2, AMDHD1, ANGPTL2, ANKRD1, ANKRD30B, AQP9, ARHGAP11B, ARHGAP24, BATF2, BCL11A, BIRC3, BMP6, C11orf96, C1QTNF1, C8orf89, CCL1, CCL20, CCL3, CCL3L1, CCL4, CCL4L2, CCM2L, CCR7, CD274, CD48, CD69, CD80, CD83, CDH16, CHI3L2, CLDN14, CLEC2D, CLEC4E, CMPK2, COL8A2, COLEC10, CPED1, CRLF2, CRTAM, CSF2, CSF3, CXCL1, CXCL10, CXCL11, CXCL13, CXCL2, CXCL3, CXCL8, CXCL9, CYP11A1, CYP7A1, DDX60, DIO2, DLL4, DMKN, DNAAF1, DRAM1, EBI3, EDN1, ELOVL7, ENTHD1, EPGN, EPSTI1, EREG, ETV7, EVA1A, FAIM, FAT2, FBXO39, FGF13, FGF18, FGF2, FMC1, FNIP2, FPR1, FRMD7, FSD2, G0S2, GABBR1, GBP1, GBP2, GBP4, GBP5, GCH1, GCNT4, GJB2, GPR85, GRM8, HCAR2, HCAR3, HCK, HEPHL1, HERC5, HERC6, HESX1, HFM1, HIVEP2, HMOX1, HPGD, HSD11B1, HSPA6, IDO1, IER3, IFI44, IFI44L, IFIH1, IFIT1, IFIT2, IFIT3, IFIT5, IFITM1, IFNB1, IGFN1, IL10, IL15, IL18R1, IL1A, IL23A, IL24, IL36G, IL6, INHBE, IRAK2, IRF7, IRGM, ISG15, ISG20, KANK4, KITLG, KLHL38, KYNU, LAMP3, LGALS9B, LMAN1L, LPAR4, LRFN5, LRRC63, LRRN1, LRTM2, MAPK10, MARCKS, MAS1, MB21D2, MCOLN2, MCTP2, MET, MGAT4C, MID1, MMP27, MREG, MROH2A, MRPS24, MS4A14, MS4A7, MT1E, MT1G, MT1X, MT2A, MTMR7, MX1, MX2, NBPF19, NCOA7, NEU4, NEURL3, NEXN, NFKBIZ, NOS1AP, NOTCH2NLC, NOXO1, NR1H3, NR4A1, NR4A2, NR4A3, NTRK1, OAS1, OAS2, OASL, OGFRL1, OIT3, OLR1, OR5B12, OR6A2, OSM, P2RX7, PARP14, PARP9, PCDH17, PDE4B, PDGFRL, PI3, PLA2G7, PLAT, PLIN4, PLSCR1, PLSCR2, PNPLA1, PPP1R16B, PPP1R3A, PPP4R4, PRDM13, PTGES, PTGS2, PTH2, RAVER2, REL, RIGI, RIPOR2, RND3, RNF144B, ROS1, RSAD2, RSPO3, RTP4, SAMD9, SAMD9L, SAMSN1, SAT1, SCN1B, SCUBE2, SDS, SEMA6B, SERPINA9, SERPINB4, SERPINB7, SERPINE2, SGPP2, SHISA3, SHROOM3, SLAMF7, SLC16A10, SLC22A10, SLC25A27, SLC43A2, SLC51B, SLC7A11, SLC7A2, SNN, SOCS2, SOCS3, SOD2, SPATA31H1, SPRY1, SRC, ST18, STAT4, SULT1C2, SYT4, TAMALIN, TBC1D2, TCIM, TDRD9, TLR3, TMEM140, TNF, TNFAIP2, TNFAIP3, TNFAIP6, TNFRSF18, TNFRSF8, TNFSF10, TNFSF13B, TNIP3, TOGARAM2, TPTE2, TRAF1, TRIM22, TRIM69, TSLP, TTYH2, USP18, VEPH1, XAF1, ZBTB10, ZC3H11A, ZC3H12A, ZC3H12C, ZNF300, ZNF365, ZP3

Column: Table_1.XLSX-Control_vs_WT-DOWN-id; Table_1.XLSX-Control_vs_WT-DOWN-Name
Caption: DE-mRNAs (80 upregulated and 19 downregulated), and 140 DE-mRNAs (21 upregulated and 119 downregulated; **Supplementary Table S1**)  Click here for additional data file
Genes (62): ADAMTSL2, ADSS1, ATP8B1, BDNF, BNIPL, BSN, BSPRY, C1QB, CAMKV, CD1B, CDH22, CHGB, CHRM3, CILP, CLIP3, CMKLR1, CTXN1, CX3CR1, DLX2, DNLZ, EFNA2, EFNB3, EMILIN3, FCGBP, FCGR3A, GABRA4, GALR1, GDF7, GPT, HEY2, ITGA11, JUP, KCNIP1, KLF4, KLHL14, LGI2, LHX9, LOXL4, LRIG3, LRRIQ3, MANSC1, MMRN2, MPEG1, MTUS2, MYORG, NALF2, NEUROG3, OXTR, PCDHGA12, PDK4, PLCH2, PLEKHG1, RAX, RHBDL1, RIN2, ROBO2, S100A2, SHROOM2, SYN1, TLR4, TSPAN2, ZNF385B

Column: Table_1.XLSX-Control_vs_1759c-UP-id; Table_1.XLSX-Control_vs_1759c-UP-Name
Caption: DE-mRNAs (80 upregulated and 19 downregulated), and 140 DE-mRNAs (21 upregulated and 119 downregulated; **Supplementary Table S1**)  Click here for additional data file
Genes (79): ABCA6, ACOD1, AKAP19, AKR1C2, ARHGAP11B, ASTL, CD48, CD80, CHST4, CLEC4E, CLTRN, CMPK2, COLEC10, CSF2, CSF3, CXCL1, CXCL10, CXCL11, CXCL2, CXCL9, CYP11A1, CYP2J2, CYP7A1, DAAM2, DLL4, EFHB, ETV7, EVA1A, FAM110D, FGF18, FOXD4L1, FRMD7, GBP5, GJD3, GRIN3A, HCAR3, HERC3, HERC5, HSD11B1, HSPA12B, IFI44, IFI44L, IFIT1, IFIT2, IFIT3, IFIT5, IL23A, LAMP3, MT1X, MT2A, MX1, NR4A1, OAS2, OASL, OIT3, OR5B12, OR5B2, OR5B21, PCDH18, PDE4B, PI3, PLA2G7, PLAT, PLSCR2, PLVAP, PTGS2, RIGI, ROS1, RSAD2, SAMD9L, SERPINB4, SLC2A14, SLC51B, SOCS2, STK31, TNFAIP6, TNFSF10, TNIP3, TRIM22

Column: Table_1.XLSX-Control_vs_1759c-DOWN-id; Table_1.XLSX-Control_vs_1759c-DOWN-Name
Caption: DE-mRNAs (80 upregulated and 19 downregulated), and 140 DE-mRNAs (21 upregulated and 119 downregulated; **Supplementary Table S1**)  Click here for additional data file
Genes (18): CALHM3, CALML6, CHST1, COCH, DKK1, DLX2, EVPL, GCSH, LDB3, LRRC66, MPEG1, PLEKHG1, PRR15, SYNPO2L, TPPP, TPPP3, TUBB8, XKR7

Column: Table_1.XLSX-WT_vs_1759c-UP-id; Table_1.XLSX-WT_vs_1759c-UP-Name
Caption: DE-mRNAs (80 upregulated and 19 downregulated), and 140 DE-mRNAs (21 upregulated and 119 downregulated; **Supplementary Table S1**)  Click here for additional data file
Genes (21): CAMKV, CATSPERG, CHST13, CHST4, CLIP3, CTXN1, F2RL1, FAM86B1, FCGR3A, GUCY2F, LOXL4, LRIG3, LRRC73, PAK5, PDK4, PDXP, SLC2A14, SRPK3, TMPRSS9, TPBGL, ZNF385B

Column: Table_1.XLSX-WT_vs_1759c-DOWN-id
Caption: DE-mRNAs (80 upregulated and 19 downregulated), and 140 DE-mRNAs (21 upregulated and 119 downregulated; **Supplementary Table S1**)  Click here for additional data file
Genes (115): ADAM11, ADORA2A, ANKRD1, ARHGAP24, AXDND1, BAAT, BCL11A, BIRC3, C11orf96, CAMK1G, CCL26, CCM2L, CCN2, CCR7, CD68, CD80, CHI3L2, CLEC4E, CRIP3, CRLF2, CSF2, CSF3, CXCL1, CXCL11, CXCL13, CXCL2, CYP3A5, DCLK1, EDA, EDN1, EREG, FBXO39, FBXW10, GARIN1B, GOLGA8K, GPR85, GPRC5A, GPRC5B, HCAR2, HCAR3, HIVEP2, HSPA6, IDO1, IFI30, IFIT1, IFIT2, IFIT3, IFNB1, IL10, IL23A, IL36G, IL6, IRF4, IRGM, KANK4, KCTD4, LAMP3, LMAN1L, LRRC63, LRRC66, LRTM2, MAS1, MB21D2, MROH2A, NDUFA7, NECTIN4, NEU4, NEURL3, NEXN, NFKBIZ, NOXO1, NR4A1, NR4A2, NR4A3, ODAD3, P2RX7, PDE4B, PDGFRL, PHYHIP, PLAT, PLIN4, PTGES, PTGS2, RAB20, RBM24, REL, RIBC1, RIPOR2, RSAD2, SDR42E2, SDS, SERPINB4, SHISA3, SIX3, SLC16A10, SLC22A10, SLC28A1, STAT4, TAMALIN, TAS1R3, TCIM, TDRD9, TENT5B, TMEM140, TNFAIP6, TNFRSF18, TNFSF10, TNIP3, TOGARAM2, TPTE2, TTYH2, VIPR2, XKR7, ZNF541, ZP3

Column: Table_1.XLSX-WT_vs_1759c-DOWN-Name
Caption: DE-mRNAs (80 upregulated and 19 downregulated), and 140 DE-mRNAs (21 upregulated and 119 downregulated; **Supplementary Table S1**)  Click here for additional data file
Genes (116): ADAM11, ADORA2A, ANKRD1, ARHGAP24, AXDND1, BAAT, BCL11A, BIRC3, C11orf96, CAMK1G, CCL26, CCM2L, CCN2, CCR7, CD68, CD80, CHI3L2, CLEC4E, CRIP3, CRLF2, CSF2, CSF3, CXCL1, CXCL11, CXCL13, CXCL2, CYP3A5, DCLK1, EDA, EDN1, EREG, FBXO39, FBXW10, GARIN1B, GOLGA8K, GPR85, GPRC5A, GPRC5B, HCAR2, HCAR3, HIVEP2, HSPA6, IDO1, IFI30, IFIT1, IFIT2, IFIT3, IFNB1, IL10, IL23A, IL36G, IL6, IRF4, IRGM, KANK4, KCTD4, LAMP3, LMAN1L, LRRC63, LRRC66, LRTM2, MAS1, MB21D2, MROH2A, NDUFA7, NECTIN4, NEU4, NEURL3, NEXN, NFKBIZ, NOXO1, NR4A1, NR4A2, NR4A3, ODAD3, P2RX7, PDE4B, PDGFRL, PHYHIP, PLAT, PLIN4, PTGES, PTGS2, RAB20, RBM24, REL, RIBC1, RIPOR2, RSAD2, SDR42E2, SDS, SERPINB4, SHISA3, SIX3, SLC16A10, SLC22A10, SLC28A1, SOD2, STAT4, TAMALIN, TAS1R3, TCIM, TDRD9, TENT5B, TMEM140, TNFAIP6, TNFRSF18, TNFSF10, TNIP3, TOGARAM2, TPTE2, TTYH2, VIPR2, XKR7, ZNF541, ZP3

Column: Table_6.XLSX-lncRNA-miRNA-mRNA-mRNA-down_2; Table_6.XLSX-lncRNA-miRNA-mRNA-Unnamed_13; Table_6.XLSX-circRNA-miRNA-mRNA-mRNA-down_2; Table_6.XLSX-circRNA-miRNA-mRNA-Unnamed_14
Caption: hsa-miR-6774-5p. There were 88 lncRNAs, 24 circRNAs, and 2 mRNAs that interacted with hsa-miR-1271-5p (**Supplementary Table S6**)  Click here for additional data file
Genes (6): CALHM3, CHST1, DLX2, MPEG1, TUBB8, XKR7
